Paper: PMC10625541
Source: Rummagene, which extracts columns of genes from supplementary tables. Genes are given as human symbols even where the study used another organism, and not in the table's order.

Column: 41467_2023_42752_MOESM3_ESM.xlsx-Figure_1e_f-Sample; 41467_2023_42752_MOESM3_ESM.xlsx-Figure_3g-Unnamed_0
Caption: Source Data
Genes (6): C4A, KRT4, C2, C3, KRT1, KRT3
